Paper: PMC2849907
Gene lists read by software from the paper's tables and supplementary files (Rummagene). Names were converted to human gene symbols, whatever the organism studied; row order is not kept.

Column: v1.xml-Table_1-Gene_Name
Genes (12): ADCY1, AGPAT1, ANKMY2, CLIC4, COLGALT1, EIF2AK1, EIF3L, FHIT, IGFBP1, MRPL1, NEK8, PARVB

Column: v1.xml-Table_2-Gene_Name
Genes (10): BMP7, CTNNB1, ITGA6, LAMC1, PARD6A, PRKCI, S100A4, TGFB1, TLN1, VCL

Column: v1.xml-Table_4-Gene_Name
Genes (8): ADAMTS1, CDKN1C, COL3A1, KRT4, LAMA1, LAMB1, LAMC1, PTK2

Column: v1.xml-Table_5-common_genes
Genes (18): ADK, AP2B1, ARHGEF1, CYP26B1, DUSP1, FHL1, LAMB1, LYPLA2, MRC2, NEDD4L, PABPC1, PHGDH, PSMB1, RPL26L1, SDHA, SLC25A1, SP100, TP53INP2
